Gene lists read by software from the paper's tables and supplementary files (Rummagene). Names were converted to human gene symbols, whatever the organism studied; row order is not kept.

Genes (74): ACOD1 ANKRD22 ASCL2 BATF CCL4 CCL4L1 CCL5 CCR5 CD2 CD247 CD274 CD3D CD3E CD3G CD7 CD8A CD8B CP CST7 CTLA4 CTNND2 CXCL10 CXCL9 CXCR6 DBH DTHD1 ETV7 FASLG FCRL3 FCRL6 GBP1 GBP2 GBP5 GCH1 GPR171 GZMA GZMB GZMH GZMK HS3ST3B1 HSD11B1 ICOS IDO1 IFNG IKZF3 IL2RG IL32 IRF1 ITGAL JAKMIP1 LAG3 LCK LILRA3 LILRB1 NKG7 PDCD1 PLA2G2D PLAAT4 PRF1 PSTPIP2 SERPINA1 SH2D1A SIRPG SKAP1 SLAMF6 SLAMF7 SLC27A2 SMIM43 TIGIT TMPRSS3 TNFRSF9 TNIP3 TOX2 ZAP70
Column: mmc5.xlsx-Sheet1-OT
Caption: found within the DEGs in those who exhibited signs of clinical response (Figure 7A; **Table S4**)  Table S4. Genes upregulated in melanoma patients receiving nivolumab, murine T cells undergoing strong TCR signaling, or murine T cells responding in presence of anti-PD1, related to Figure 7Genes upregulated in melanoma patients receiving nivolumab, split according to those upregulated on therapy regardless of clinical response (OT), versus those clinically responding (Res), or upregulated in 4 h strong TCR (4hr, Figure 2C) or in T cells re-activating in response to anti-PD1 (PD1, Figure 4H)

Genes (476): ABCB1 ABCC9 ABCD2 ABI3 ACAP1 ACOD1 ACSL5 ADAM28 ADAP1 ADAP2 AGAP2 AIM2 AKAP5 AKNA AKR1C4 AMPD3 ANKRD22 ANKRD29 ANPEP APBB1IP APOBEC3G APOL1 APOL3 APOL6 ARHGAP15 ARHGAP30 ARHGAP45 ARHGAP9 ARRB2 ASCL2 ASGR1 ATF5 ATF7IP2 B2M BATF BCL3 BICDL1 BIN2 BIRC3 BMAL1 BMAL2 BTN3A3 C12orf75 C16orf54 C19orf38 C1RL C1S C2 C4B_2 C5AR2 CA11 CA2 CABP4 CALHM6 CARD11 CARMIL2 CCBE1 CCDC88B CCL16 CCL3 CCL4 CCL4L1 CCL5 CCL8 CCN4 CCR5 CCRL2 CD14 CD163 CD1D CD2 CD226 CD244 CD247 CD27 CD274 CD28 CD300A CD300C CD300LF CD38 CD3D CD3E CD3G CD4 CD40 CD48 CD5 CD53 CD6 CD7 CD72 CD74 CD80 CD82 CD84 CD86 CD8A CD8B CD96 CEBPD CFB CHI3L1 CHST7 CIITA CIMAP1B CORO1A CP CRTAM CSF1 CST7 CTAGE1 CTLA4 CTSS CTSW CXCL10 CXCL16 CXCL2 CXCL9 CXCR3 CXCR6 CYBA CYFIP2 CYTH4 DBH DENND1C DHRS3 DNAJC5B DOCK8 DOK2 DPYD DRAM1 DTHD1 DTX3L DYSF ELAPOR1 ELF3 EOMES EPHA1 EPSTI1 EVL FAM107B FAM20A FAM20C FASLG FBP1 FBXO6 FCGR1A FCN1 FCRL6 FERMT3 FGD2 FLT3LG FLVCR2 FMNL1 FTL FUOM FXYD1 FYB1 GADD45B GADD45G GALM GBP1 GBP2 GBP3 GBP4 GBP5 GCH1 GCHFR GCNT1 GFI1 GGT5 GIMAP2 GIMAP4 GIMAP6 GJD3 GLDC GLRX GMFG GNLY GPR132 GPR171 GPR65 GPR68 GZMA GZMB GZMH GZMK HAAO HAMP HAVCR2 HCLS1 HCST HFE HGD HK3 HLA-A HLA-B HLA-C HLA-DMA HLA-DMB HLA-DOA HLA-DPA1 HLA-DPB1 HLA-DQB1 HLA-DRA HLA-DRB1 HLA-DRB5 HLA-E HLA-F HS3ST3A1 HS3ST3B1 HSD11B1 HSD3B7 ICOS ID2 IDO1 IFITM1 IFITM10 IFNG IGFLR1 IKZF1 IKZF3 IL10 IL12RB1 IL15 IL18BP IL21R IL24 IL2RA IL2RB IL2RG IL32 IL4R INHBB INPP5D IPCEF1 IRAK2 IRF1 IRF8 ISG20 ITGAL ITGB2 ITGB7 ITK JAK3 JAKMIP1 JAKMIP2 KBTBD8 KCNA1 KCNK6 KCNMA1 KCNMB1 KDM8 KIF19 KLHDC7B KLRC2 KLRD1 KMO KYNU LAG3 LAIR1 LAMP3 LAPTM5 LAT2 LCK LCP1 LCP2 LEPR LILRA3 LILRB1 LILRB4 LLGL2 LPAR5 LRG1 LRRC25 LSR LY75 LY9 LYN MAFB MAP3K7CL MAP3K8 MAP4K1 MAPK13 MFNG MFSD2A MPO MT1E MVP MYLK MYO1F MYO1G MYO7A NAAA NAT1 NCF1 NCKAP1L NFKBIA NHERF1 NKG7 NLRC3 NLRC5 NR1H3 NTN4 NTSR1 OASL OCIAD2 OSCAR OTOF OXER1 P2RY14 P4HTM PARP12 PARP14 PARP15 PATL2 PDCD1 PDCD1LG2 PIGR PIK3AP1 PILRA PLAAT4 PLEK PLEKHF1 PLIN2 PRF1 PROX1 PRR5L PSD4 PSMB10 PSMB8 PSMB9 PSTPIP1 PSTPIP2 PTK2B PTPN22 PTPN6 PTPN7 PTPRC PTPRCAP PZP RAB20 RAB37 RAC2 RARRES2 RASAL3 RASGEF1B RASGRP1 RASSF4 RASSF5 RASSF7 RCSD1 REC8 RGS9 RHOH RILPL2 RIPK3 RPS6KA1 RRAD S1PR4 SAMD3 SAMSN1 SASH3 SCARF1 SCIMP SCPEP1 SECTM1 SEMA4D SEPTIN1 SERPINA1 SERPING1 SH2D1A SIGLEC11 SIGLEC14 SIGLEC16 SIRPG SIT1 SKAP1 SLA SLA2 SLAMF1 SLAMF6 SLAMF7 SLAMF8 SLC14A1 SLC15A3 SLC16A13 SLC27A2 SLC29A3 SLC2A6 SLC31A2 SLC41A2 SLC47A1 SLC6A1 SLC6A12 SLC8A1 SLC9A7 SLCO2B1 SLFN12L SMCO4 SMIM43 SNX20 SOD2 SOWAHD SP140L SPI1 SPN SPOCK2 SQOR SSTR2 STARD4 STAT1 STAT4 STX11 SULT1A1 SUSD3 SYTL3 TAP1 TAPBPL TARP TBC1D10C TBC1D2 TC2N TCIRG1 TFEC TGM2 THBS1 THEMIS THSD4 TIGIT TIPE2 TLR2 TLR8 TMC8 TMEM176A TMEM176B TMPRSS3 TNF TNFAIP3 TNFRSF10A TNFRSF1B TNFRSF4 TNFRSF9 TNFSF13 TNFSF14 TNIP3 TOGARAM2 TOX TOX2 TPRG1 TRAF3IP3 TRIM21 TRIM22 TTC39B TUBA4A TYMP UBA7 UBASH3A UBASH3B UBE2L6 UBE2QL1 UNC13D UNC5A VAMP5 VAMP8 VASN VAV1 VNN1 VNN2 WAS ZAP70 ZBTB32 ZC3H12A ZC3H12D ZNF831
Column: mmc5.xlsx-Sheet1-Res

Genes (261): ABCD4 ABLIM1 ACSL6 ACVR1B ADAT2 AGPAT4 AHR AIG1 ALCAM ANGPTL2 ANKRD50 ANXA7 AP5B1 APAF1 ARAP2 ARHGEF10 ARID5A ARID5B ARMCX6 ASB2 ATF6 ATP2B4 ATXN7L1 BATF BCL2 BHLHE40 BICDL1 CALCRL CALHM6 CAMK2D CARHSP1 CASP6 CCL4 CCR7 CD247 CD40LG CD48 CD53 CD9 CDK6 CDKN1A CEBPB CEMIP2 CENPI CHD7 CHMP4B CHST11 CHST2 CHSY1 CLIC4 CPD CRABP2 CREM CRYBG1 CSRNP1 CTLA4 CTSA CXCL9 CXCR3 DAP DDR1 DLG3 DOCK10 DOP1B EEA1 EGLN3 EGR2 ELK1 ELL2 ELMOD2 ELOVL6 ENC1 ETV6 FAM241A FBXO25 FES FOSL1 FOSL2 FOXO1 FOXP3 FRAT2 FRMD4B FURIN GADD45G GBP2 GBP3 GBP4 GBP5 GBP7 GCC1 GFI1 GGTA1 GIMAP4 GIMAP5 GIMAP8 GK GLIPR2 GLRX GPR146 GPR18 GPR68 GRAMD2B GRHL1 GZMB HCCS HIF1A HILPDA HK1 HK2 HS3ST3B1 ICOS ID2 IFNG IGFBP4 IKZF4 IL10 IL10RA IL12RB1 IL12RB2 IL18R1 IL18RAP IL2 IL21 IL2RA IL2RB IL33R IL6ST IL7R IQGAP2 IRF4 IRF8 IRGM ITGB8 JAML JUNB KAT2B KCNF1 KCTD12 KIF15 KLF6 KLHDC2 KLHL24 KLHL3 KLHL6 LANCL2 LBH LDHD LIF LITAF LMNB1 LPAR3 LPXN LY6S MAD2L1BP MAF MAFF MALT1 MAP2K3 MAP3K8 MAPKBP1 MARCKS MCTP2 METRN MFHAS1 MICAL1 MLEC MLLT11 MLLT3 MXD1 NEB NFIL3 NKG7 NRP1 OAS2 OSBPL9 PARP14 PDE11A PDE4B PELI1 PGM2 PIP5K1B PLA2G12A PLAUR PLSCR1 PML POU6F1 PRAG1 PRDM1 PRELID2 PSMB9 PTGFRN PTPN4 PXMP4 RAB11FIP1 RAB11FIP3 RAB20 RAMP3 RELL1 RETREG1 RGS1 RNASEL RNF125 RNF149 RORA RORC RPS6KA3 RRAS2 RUNX2 S100A4 S100A6 SAMD4A SAMHD1 SAT1 SATB1 SEMA7A SERPINB9 SGK1 SIK3 SLAMF7 SLC2A1 SLC41A1 SLC66A2 SMAD3 SMIM3 SNTB2 SOCS1 SOCS3 SPRY1 SSH2 STAT2 STAT4 STK38L SYDE2 SYTL3 TANC1 TAP1 TBKBP1 TBX21 TENT5A TENT5C TGM2 TIMP1 TIPARP TMCC3 TMEM140 TMEM35A TNFAIP8 TNFRSF4 TNIP3 TOLLIP TOX2 TRAF4 TREML2 TRIB2 TRPS1 TWSG1 VPS54 YPEL5 ZBP1 ZEB1 ZEB2
Column: mmc5.xlsx-Sheet1-4hr

Genes (49): AHR ARAP2 CAMSAP2 CBLB CCR6 CD5 CHD7 CHMP4B CNN3 CREM CRYBG1 DOCK10 DUSP5 FURIN GCNT1 GPR65 HIF1A ICOS IL12RB2 IL17F IL1R1 IL1RN IL21 IRF4 IRF8 JAK2 LINGO4 LY6S MALT1 NSF PICALM PIM1 PTPN4 RAMP3 RBPJ RORA SAMHD1 SATB1 SDF4 SLC39A10 SMIM3 STAT3 STAT4 STAT5A TENT5C TNFRSF18 TNFRSF4 TNFRSF9 TNIP3
Column: mmc5.xlsx-Sheet1-PD1

Paper: PMC8585507
